Gene lists read by software from the paper's tables and supplementary files (Rummagene). Names were converted to human gene symbols, whatever the organism studied; row order is not kept.

Genes (19): CDK1, CSNK2A1, DAXX, FOXK1, KLHL38, NUDT16L1, PROX1, RNF121, S100A9, SLFN11, SMC5, SWAP70, SYTL3, TMEM131L, TP53, TP53BP1, USP28, WWP2, ZNF804A
Column: NIHMS1620244-supplement-2.xlsx-53BP1_Sol_HCIPs_list-Gene_name
Caption: the soluble fraction and 27 HCIPs in the chromatin fraction (Figures 1B and 1C; **Table S1**)

Genes (27): AURKB, BPTF, C2orf78, C6orf132, CDK1, CHAMP1, EHMT1, HP1BP3, LIG3, LRWD1, MBD3, MCPH1, MDC1, PELP1, PHF6, RIF1, RNF2, SMARCA5, SMCHD1, SON, TP53, TP53BP1, UHRF1, USP7, WWP2, ZNF148, ZNF438
Column: NIHMS1620244-supplement-2.xlsx-53BP1_Chr_HCIPs_list-Gene_name
Caption: the soluble fraction and 27 HCIPs in the chromatin fraction (Figures 1B and 1C; **Table S1**)

Paper: PMC7458625
